Paper: PMC12419578
Gene lists read by software from the paper's tables and supplementary files (Rummagene). Names were converted to human gene symbols, whatever the organism studied; row order is not kept.

Column: RPS-20-566.nxml-Table_4-Formulations
Genes (9): F3 F9 F2 ATP5PF F7 F10 F5 F8 F11
